Gene lists read by software from the paper's tables and supplementary files (Rummagene). Names were converted to human gene symbols, whatever the organism studied; row order is not kept.

Genes (12): PAX6, EOMES, GFAP, SOX2, BCL11B, FOXG1, SATB2, MAP2, DCX, HOPX, TBR1, FABP7
Column: Data_Sheet_1.pdf-1-Antigen
Caption: with primary antibodies overnight at 4°C. The antibodies and their dilutions are shown in **Supplementary Table S1**  Click here for additional data file

Genes (15): WNT9B, ATP1A2, WNT1, FBXO32, ETV5, GREM1, WNT8B, PAX6, WNT3A, TNC, HOPX, NANOG, GAPDH, NKX2-1, WNT10B
Column: Data_Sheet_1.pdf-2-Gene
Caption: with primary antibodies overnight at 4°C. The antibodies and their dilutions are shown in **Supplementary Table S1**  Click here for additional data file

Paper: PMC9744776
